Paper: PMC4258092
Gene lists read by software from the paper's tables and supplementary files (Rummagene). Names were converted to human gene symbols, whatever the organism studied; row order is not kept.

Column: gepi0038-0661.nxml--Gene
Caption: P-values less than 10−4 that have not been reported previously as associated with T1D (Table**6**)  Genes of the enriched pathways that have not been reported previously as associated with T1D, but have case-control meta-analysis minimum SNP P-values less than 10−4. The most significant SNP assigned to each gene with its meta-analysis P-value are given in columns 3 and 4. Columns 5 and 6 present the meta-analysis P-value of additional cohorts if available and the combined P-value with Barrett et al. [2009] P-value, respectively. The seventh column presents any other immune (either autoimmune or autoinflammatory) disease(s) that the genes are associated with (ImmunoBase, 26/08/2014). The disease symbols correspond to: UC, Ulcerative colitis; CEL, Celiac disease; PSO, psoriasis; IBD, inflammatory bowel disease; ALO, Alopecia; and CRO, Crohn's disease. The last column presents the pathway number that each gene belongs to (Table5)PSMB2IL6RFASLGPTPRCITGA6RAF1TLR6TLR10TRPC3IL7RDCTN4MAPK14IRF4FYNCTSBITGB1NRP1PSMC3BADAMICA1ITGB7DGKADNAJC3HMGB1PRKCHSOCS1TP53UBE2G1MAP3K14CDC34MADCAM1SAE1
Genes (32): PSMB2, CTSB, PRKCH, SOCS1, MAPK14, TRPC3, MAP3K14, ITGB1, MADCAM1, PTPRC, DGKA, PSMC3, IL6R, ITGA6, TLR6, RAF1, IRF4, DNAJC3, IL7R, UBE2G1, FASLG, NRP1, CDC34, HMGB1, JAML, TP53, SAE1, TLR10, FYN, BAD, DCTN4, ITGB7
